Paper: PMC4301825
Source: Rummagene, which extracts columns of genes from supplementary tables. Genes are given as human symbols even where the study used another organism, and not in the table's order.

Column: bjc2014572x2.pdf-0-Unnamed_0; bjc2014572x1.pdf-0-Unnamed_0
Caption: Click here for additional data file
Genes (31): XCR1, CX3CR1, CXCR2, CD27, IKZF2, CCR10, CCR6, CTLA4, FOXP3, CCR7, CXCR4, CD69, ITGAE, CCR8, CXCR1, CCR9, TNFRSF4, ACKR3, ENTPD1, IGBP1, CXCR6, CCR4, NT5E, SELL, TNFRSF18, CXCR3, CCR3, CCR2, CCR5, CCR1, CXCR5
